Paper: PMC13738172
Source: Rummagene, which extracts columns of genes from supplementary tables. Genes are given as human symbols even where the study used another organism, and not in the table's order.

Column: mmc6.xlsx-Tabelle1-Gene_names
Genes (193): AAK1, ADAMTSL4, AGRN, AHDC1, AHNAK, ALYREF, APC, ARHGEF2, ASCC1, ATP5F1A, ATP5PD, ATXN2, ATXN2L, AXIN1, BCLAF1, C1orf122, CAMSAP2, CAMSAP3, CAPRIN1, CASC3, CAVIN1, CCN1, CDH1, CETN3, CGN, CHCHD3, CHRAC1, CHTOP, CNOT12, CNOT2, COPA, COX5A, CRIP2, CRIPT, CSDE1, CTNNB1, CTTN, DDX17, DDX5, DGCR8, DHX30, DHX38, DPH2, DPY30, DSC3, DSG2, EFEMP1, EIF4G1, EIF4G3, ELAVL1, ERH, EXOSC1, EXOSC8, FBN1, FBN2, FHL1, FHL2, FIP1L1, FLOT1, FMR1, FUBP3, FXR2, G3BP1, G3BP2, GAPVD1, GEMIN7, GTSF1, HMMR, HNRNPA0, HNRNPA1, HNRNPA3, HNRNPF, HNRNPH1, HNRNPM, IGF2BP3, IMPDH2, ITGB4, JPH2, JUNB, KEAP1, KHDRBS1, KIAA1217, KIDINS220, KPNA2, LACTB, LAMA5, LAMC2, LARP1, LARP4, LARP4B, LMNB1, LNPEP, LSM12, LTBP1, LUC7L2, LUZP1, MAP7D3, MATR3, MBNL1, MCRIP1, MCRIP2, MIB1, MICAL3, MKI67, MMP14, MSH6, MTDH, MTHFD1, NAV1, NCBP1, NCBP2, NDUFA2, NDUFA5, NDUFA8, NDUFS6, NELFE, NHSL3, NONO, NUDT21, NUFIP2, NUP153, NUSAP1, PABPC1, PARD3, PCM1, PDCD10, PHF10, PHGDH, PNMA5, PPP1CB, PRKDC, PRRC2A, PRRC2B, PRRC2C, PTBP1, PUF60, PWP1, QKI, RBM10, RBM14, RBMS2, RFC1, RTCB, SACK1D, SART1, SCAMP3, SDF2, SEC16A, SERBP1, SF1, SF3B2, SFPQ, SNW1, SPECC1, SPICE1, SQSTM1, SRRM2, SRSF3, SRSF9, STAT3, STOML2, STRAP, SURF6, SVIP, TAF15, TDRD3, TES, THRAP3, TJAP1, TMPO, TOMM34, TPX2, TRIM28, TRIM56, TSG101, TXLNA, UBAP2, UBTF, UPF1, VGLL1, VPS28, WDR81, WDR91, XRCC1, XRN1, XRN2, YBX1, ZBED2, ZC2HC1A, ZC3HAV1, ZDHHC5, ZNF185, ZNRD2
